Paper: PMC10899666
Gene lists read by software from the paper's tables and supplementary files (Rummagene). Names were converted to human gene symbols, whatever the organism studied; row order is not kept.

Column: Table_1.xlsx-Table_S2C-Unnamed_29
Genes (342): ABAT ABCA13 ABCB8 ABHD6 ADAMTS13 ADD2 ADORA1 ADPRM ADRB2 AFAP1L2 AGAP5 AKR1B1 AKTIP ANKMY1 ANKRD30BL ANKRD31 ANKRD34A ANKS3 ANTXR1 APBB3 ARAP2 ARHGAP11B ARHGAP42 ARHGDIG ARHGEF35 ARHGEF38 ARHGEF4 ARL14 ARMCX5-GPRASP2 ASB13 ATAD3C ATP23 ATP2A1 ATP6V1B1 B3GALNT1 BANK1 BIK BTN3A3 C11orf71 C16orf95 C17orf100 C2orf81 CA11 CABYR CACNA1B CCDC157 CCDC175 CCDC181 CCDC38 CCDC7 CCL20 CCM2L CCNA1 CCT6B CD96 CDADC1 CDC42EP2 CDHR1 CDK14 CEACAM1 CEP72 CFAP157 CFAP184 CFAP300 CFAP96 CHN1 CHPT1 CHST2 CIMIP2A CLK4 CLSTN3 CNEP1R1 COLEC11 CRACDL CREB3L4 CRY1 CSF1 CSRNP3 CYP2U1 CYP8B1 DAB2 DCAF1 DCUN1D2 DENND2B DHRS2 DIXDC1 DLG4 DNAH7 DNAI7 DNAJC28 DSC3 DYNC1I1 EBF4 EBI3 EBLN2 EFCAB7 EFNB3 EGR1 ERCC6L2 ERCC8 ERN2 FAM107A FAM110A FAM161B FAM229A FAM43B FANCE FBN3 FCGBP FHIT FIGNL2 FLT4 FMO4 FOXD4 FOXE1 FZD8 GANC GATA2 GATA5 GBP2 GCHFR GJB4 GLIPR2 GMIP GNG7 GPA33 GPR137C GPR3 GPRASP2 GPRASP3 GRAMD1C GSC HBE1 HCFC2 HEY1 HLA-DMB HLA-DOB HMCN1 HNRNPA1L2 HOXA2 HOXB2 HPGD HSF2BP IAPP IFI27L2 IFRD1 IL11 IL18BP IQCH IRX5 ITGB6 JAK2 KALRN KCNH1 KCNQ3 KDM4D KHDC1 KIF21B KLF10 KLLN KRT15 KRT222 LCMT2 LGALS4 LIN7B LMO2 LRATD1 LRRC20 LTB MAGEA12 MAL MAMDC4 MAMSTR MAN2C1 MAPT MAST4 MCF2L MCOLN1 MCOLN3 MDGA1 MEIOC METAP1D METRNL MICALL2 MOGAT1 MORN1 MORN3 MSH5 MTMR11 MTRF1 MYCL NALCN NEURL3 NKX2-8 NOL3 NOS1AP NOX1 NPAS1 NPC1L1 NRIP2 NYNRIN P3H3 PACRGL PAQR3 PAX2 PBX4 PCDHA10 PDK1 PEX39 PFN4 PGAP1 PHKA1 PIGZ PIP5KL1 PKDCC PKHD1 PLBD1 PMFBP1 POU6F1 PPP1R14C PPP2R5B PRKCH PRKD1 PRSS53 QTGAL RAPSN RASSF2 RBBP8NL RCC1L RCOR2 RHEX RNF180 RNF25 S100A14 SAP30 SCML2 SCYL3 SDR42E1 SEMA4F SEMA5A SEMA5B SEMA6B SERPINB5 SERPINB8 SGPP2 SHISA8 SIX5 SLC10A7 SLC19A2 SLC25A41 SLC30A1 SLC30A3 SLC41A2 SLC4A8 SMAD6 SMIM3 SMIM8 SMN1 SOCS2 SORBS1 SORL1 SP4 SP6 SPACA9 SPATA18 STAP2 STEAP2 STK31 STK33 STN1 STXBP5L SYNGR3 SYT16 TAMALIN TBKBP1 TCEANC TDRD6 TECR TLE6 TM6SF1 TMC1 TMEM131L TMEM158 TMEM25 TMLHE TNFRSF10A TNFRSF10C TRABD2B TRANK1 TSPAN7 TSPYL4 TTC39A TTYH1 UBE3D UBOX5 UNC5B UPB1 USP35 UST VASN WASHC1 WDR35 WDR7 WDR81 WIPF3 WNT3 ZBTB49 ZDHHC13 ZDHHC19 ZDHHC2 ZFAND2A ZFP36 ZNF117 ZNF18 ZNF19 ZNF280C ZNF284 ZNF287 ZNF341 ZNF345 ZNF382 ZNF429 ZNF441 ZNF514 ZNF555 ZNF559 ZNF572 ZNF584 ZNF589 ZNF606 ZNF613 ZNF620 ZNF630 ZNF671 ZNF681 ZNF695 ZNF697 ZNF70 ZNF850 ZNF862 ZSCAN20 ZSCAN22

Column: Table_1.xlsx-Table_S2C-Unnamed_32
Genes (305): ABAT ABCA13 ABCB8 ABHD6 ADAMTS13 ADD2 ADORA1 ADRB2 AFAP1L2 AGAP5 AKR1B1 AKTIP ANKMY1 ANKRD30BL ANKRD31 ANKS3 ANTXR1 APBB3 ARAP2 ARHGAP42 ARHGDIG ARHGEF35 ARHGEF38 ARHGEF4 ARL14 ASB13 ATAD3C ATP23 ATP2A1 ATP6V1B1 B3GALNT1 BANK1 BIK BTN3A3 C11orf71 C16orf95 C4orf36 CA11 CABYR CACNA1B CCDC157 CCDC175 CCDC181 CCDC38 CCDC7 CCL20 CCM2L CCNA1 CCT6B CD96 CDADC1 CDC42EP2 CDHR1 CDK14 CEACAM1 CEP72 CFAP157 CFAP184 CFAP300 CFAP96 CHN1 CHPT1 CIMIP2A CLK4 CLSTN3 CNEP1R1 COLEC11 CRACDL CREB3L4 CRY1 CSF1 CSRNP3 CYP2U1 CYP8B1 DAB2 DENND2B DHRS2 DIXDC1 DLG4 DNAH7 DNAI7 DNAJC28 DSC3 DYNC1I1 EBF4 EBI3 EBLN2 EFCAB7 EFNB3 EGR1 ERCC6L2 ERCC8 ERN2 FAM107A FAM110A FAM161B FAM229A FAM43B FANCE FBN3 FHIT FLT4 FMO4 FOXD4 FOXE1 FZD8 GANC GATA2 GATA5 GBP2 GCHFR GJB4 GLIPR2 GMIP GNG7 GPA33 GPR137C GPR3 GPRASP2 GPRASP3 GRAMD1C GSC HBE1 HEY1 HLA-DMB HLA-DOB HMCN1 HNRNPA1L2 HOXA2 HPGD HSF2BP IAPP IFI27L2 IL11 IL18BP IQCH IRX5 ITGB6 JAK2 KALRN KCNQ3 KDM4D KHDC1 KIF21B KLF10 KLLN LCMT2 LGALS4 LIN7B LMO2 LRATD1 LRRC20 LTB MAGEA12 MAL MAMDC4 MAMSTR MAN2C1 MAPT MAST4 MCF2L MCOLN1 MCOLN3 MDGA1 MEIOC METRNL MICALL2 MOGAT1 MORN1 MORN3 MTMR11 MTRF1 MYCL NALCN NEURL3 NOL3 NOS1AP NOX1 NPAS1 NPC1L1 NRIP2 NYNRIN P3H3 PACRGL PAQR3 PAX2 PBX4 PCDHA10 PEX39 PHKA1 PIGZ PIP5KL1 PKDCC PKHD1 PMFBP1 PPP1R14C PPP2R5B PRKCH PRKD1 PRSS53 QTGAL RAPSN RASSF2 RBBP8NL RCOR2 REXO5 RNF180 RNF227 RNF25 S100A14 SAP30 SCML2 SCYL3 SDR42E1 SEMA4F SEMA5A SEMA5B SEMA6B SERPINB5 SERPINB8 SIX5 SLC10A7 SLC19A2 SLC25A41 SLC30A3 SLC4A8 SMAD6 SMIM3 SMIM8 SMN1 SOCS2 SORBS1 SORL1 SP4 SP6 SPACA9 SPATA18 STAP2 STEAP2 STK31 STK33 STXBP5L SYNGR3 SYT16 TAMALIN TBKBP1 TCEANC TDRD6 TECR TLE6 TM6SF1 TMC1 TMEM131L TMEM158 TMEM25 TMLHE TNFRSF10C TRANK1 TSPAN7 TSPYL4 TTC39A TTYH1 UBE3D UBOX5 UNC5B UPB1 USP35 UST VASN WDR35 WDR7 WDR81 WIPF3 ZBTB49 ZDHHC13 ZDHHC19 ZFAND2A ZFP36 ZNF18 ZNF19 ZNF280C ZNF341 ZNF345 ZNF382 ZNF429 ZNF441 ZNF514 ZNF555 ZNF559 ZNF572 ZNF584 ZNF589 ZNF606 ZNF613 ZNF620 ZNF630 ZNF671 ZNF681 ZNF695 ZNF697 ZNF70 ZNF850 ZNF862 ZSCAN20 ZSCAN22
